Gene lists read by software from the paper's tables and supplementary files (Rummagene). Names were converted to human gene symbols, whatever the organism studied; row order is not kept.

Genes (188): ABCA1 ABCB1 ABCB11 ABCB9 ABCC2 ABCC3 ABCC4 ABCG1 ABCG5 ABCG8 ADH1A ADH1B ADH1C ADH4 ADH5 ADH6 ADH7 ADHFE1 AHR AHRR AIP AKR1B10 AKR1C1 AKR1C2 AKR1C3 AKR1C4 ALAS1 ALDH1A1 ALDH1A3 ALDH3A1 ALDH3A2 ALDH3B1 ALDH3B2 ALOX15 ALOX5 APOC2 APOE ARNT CAT CD14 CES1 CES2 CETP CPT1A CUL3 CYP1A1 CYP1A2 CYP1B1 CYP2A6 CYP2B6 CYP2C18 CYP2C19 CYP2C8 CYP2C9 CYP2E1 CYP2F1 CYP2J2 CYP2S1 CYP3A4 CYP3A43 CYP3A5 CYP3A7 CYP4A11 CYP7A1 DHDH DNAJC7 ECSIT EIF2AK3 EPHX1 EPHX2 FABP6 FADS1 FADS2 FADS3 FOXO1 FOXO3 FTL G6PC1 GCLC GRIP1 GSTA1 GSTA2 GSTA3 GSTA4 GSTA5 GSTK1 GSTM1 GSTM2 GSTM3 GSTM4 GSTM5 GSTO1 GSTO2 GSTP1 GSTT1 GSTZ1 HMGCS2 HMOX1 HNF4A HSD17B12 HSD3B7 IGFBP1 IL1B IL6 INSR IRAK1 JUN KEAP1 LBP LIPC LY96 MAF MAP2K5 MAP3K1 MAP3K7 MAPK7 MGMT MGST1 MGST2 MGST3 MYD88 NCOA1 NCOR2 NFE2L2 NOS2 NR0B2 NR1H4 NR1I2 NR1I3 NR3C1 NR5A2 PAPSS2 PCK2 PLA2G10 PLA2G12A PLA2G12B PLA2G1B PLA2G2A PLA2G2D PLA2G2E PLA2G2F PLA2G3 PLA2G4A PLA2G5 PLA2G6 PLTP PPARA PPARGC1A PTGES3 RAF1 RARA RDH11 RDH12 RDH13 RDH14 RELA RXRA SCARB1 SCD SLC10A1 SLC35A2 SLCO1A2 SLCO1B1 SLCO1B3 SOD3 SREBF1 SULT2A1 TLR4 TNF TRAF2 TRAF6 UGT1A1 UGT1A10 UGT1A3 UGT1A4 UGT1A5 UGT1A6 UGT1A7 UGT1A8 UGT1A9 UGT2A1 UGT2B10 UGT2B11 UGT2B17 UGT2B28 UGT2B4 UGT2B7 XPO1
Column: pgen.1002025.s004.xls-Sig_Pathway_Genes-Gene_Symbol
Caption: the three pathways and the best index SNPs for each gene are listed in **Table S2**  Pathway analysis results – list of all pathways, significant pathways, and significant genes with the best index SNPs.(XLS)  Click here for additional data file

Paper: PMC3077384
